Gene lists read by software from the paper's tables and supplementary files (Rummagene). Names were converted to human gene symbols, whatever the organism studied; row order is not kept.

Genes (32): ABCA7, ADAM10, ANXA11, APOE, APP, CHMP2B, CSF1R, DNAJC5, FIG4, FOXL2, FUS, GJB2, GRN, HNRNPA2B1, KIF1A, LRRK2, MAPT, NOTCH3, PSEN1, PSEN2, SCN1A, SOD1, SORL1, SQSTM1, TARDBP, TBK1, TREM2, TRPA1, TUBA4A, TUBB4A, UBQLN2, VCP
Column: 13073_2022_1035_MOESM4_ESM.xlsx-Additional_file_3_Table_S3-Additional_file_3_Table_S3
Caption: ratio higher than 2. TREM2 [69, 70] [MIM: 605086], ABCA7 [69, 71, 72] [MIM: 1077**4**]  Additional file 4: Table S3. GenBank accession numbers for the genes reported in the present study

Genes (5): ABCA7, ADAM10, FIG4, TBK1, TREM2
Column: 13073_2022_1035_MOESM13_ESM.xlsx-Additional_file_11_Table_S11-Additional_file_11_Table_S11
Caption: alignment to estimate the autozygosity of the homozygous individual for risk-associated variants in ABCA7 [c.2124_2**13**]  Additional file 13: Table S11. Homozygosity by descent (HBD) in carriers of disease causing and risk conferring variants

Genes (18): ANXA11, APP, CSF1R, DNAJC5, FIG4, GRN, HNRNPA2B1, LRRK2, MAPT, PSEN1, PSEN2, SOD1, SQSTM1, TARDBP, TBK1, TUBA4A, TUBB4A, UBQLN2
Column: 13073_2022_1035_MOESM8_ESM.xlsx-Additional_file_6_Table_S6-Additional_file_6_Table_S6; 13073_2022_1035_MOESM9_ESM.xlsx-Additional_file_7_Table_S7-Additional_file_7_Table_S7
Caption: Eleven deleterious variants were identified in the PSEN1 gene (Table 2 and Additional file **8**)  Additional file 8: Table S6. Pathogenic variants identified in disease causing genes with additional information of the carriers

Paper: PMC8902761
